Paper: PMC12719086
Source: Rummagene, which extracts columns of genes from supplementary tables. Genes are given as human symbols even where the study used another organism, and not in the table's order.

Column: mmc3.xlsx-3_DEGs_of_CD8_subcluster-Unnamed_6; mmc8.xlsx-8_DEGs_of_cycling_subcluster-Unnamed_6
Genes (6): C2, C3, C4A, C5, C6, C7

Column: mmc4.xlsx-4_DEGs_of_CD4_subcluster-Unnamed_6
Genes (10): C12orf57, C2, C3, C4A, C5, C6, C7, C9, PLAC8, SUPT20H
